Paper: PMC7885601
Gene lists read by software from the paper's tables and supplementary files (Rummagene). Names were converted to human gene symbols, whatever the organism studied; row order is not kept.

Column: 12920_2021_Article_885.nxml--Symbol
Caption: In all, **1**  Optimize the signature DERs combination information tableHRRBAKDNCXCL2ZAP70CLEC2DCD27KLRB1VCAM1
Genes (7): CD27, CLEC2D, CXCL2, HR, KLRB1, VCAM1, ZAP70
